Paper: PMC13597059
Gene lists read by software from the paper's tables and supplementary files (Rummagene). Names were converted to human gene symbols, whatever the organism studied; row order is not kept.

Column: DataSheet1.pdf-0-Unnamed_1
Genes (6): CDH1, GAPDH, HBB, SNAI1, SNAI2, VIM
